Source: Rummagene, which extracts columns of genes from supplementary tables. Genes are given as human symbols even where the study used another organism, and not in the table's order.

Genes (34): ABCC2, ABHD12B, ACSM2B, ACSM5, ADGRG4, AGMAT, AKR1C4, ANKS4B, APOA4, APOC3, AQP11, ASGR2, ATRNL1, BATF3, BCO1, CALCB, CCL17, CD200R1L, CD80, CRHR1, CXCL9, CYP4B1, CYSTM1, DBNDD1, DCDC2, DDC, DIO1, DNASE2B, DUSP15, DYDC2, ENPEP, FABP1, FCAMR, FGL1
Column: mmc2.docx-0-A1CF; mmc2.docx-0-ENSG00000148584

Genes (35): FYB2, GABRR3, GJB1, GK, GLA, GOLT1A, GPR87, GRP, GSTA2, HAO1, HAVCR1, HP, IL10, IL1B, IL24, IL33R, KCNIP4, KCNJ16, KIAA1210, KRT6A, LBP, MIIP, MPP1, MRPS25, MUC22, MYBPC1, MYO1H, NNMT, NOX1, NR1H4, OR2I1, OR7C1, PECR, PIK3R6, PKD1L3
Column: mmc2.docx-0-FSTL4; mmc2.docx-0-ENSG00000053108

Genes (35): PROK1, RASSF6, RBP2, REG1A, RNASE1, RYR3, SCNN1G, SERPINA10, SERPINB11, SERTM2, SHMT1, SLC16A10, SLC17A3, SLC2A2, SLC34A1, SLC35F4, SLC5A9, SLN, SMLR1, SPMAP2, TAL1, TFCP2L1, TFF3, TINAG, TMIGD1, TMPRSS11A, TMPRSS11D, TNFRSF21, TNFSF11, TRIM15, TRIM31, TRIM40, TXN, UGT1A3, UGT2A3
Column: mmc2.docx-0-PKD2L1

Genes (34): PROK1, RASSF6, RBP2, REG1A, RNASE1, RYR3, SCNN1G, SERPINA10, SERPINB11, SERTM2, SHMT1, SLC16A10, SLC17A3, SLC2A2, SLC34A1, SLC35F4, SLC5A9, SLN, SMLR1, SPMAP2, TAL1, TFCP2L1, TFF3, TINAG, TMIGD1, TMPRSS11A, TMPRSS11D, TNFRSF21, TNFSF11, TRIM15, TRIM31, TRIM40, TXN, UGT2A3
Column: mmc2.docx-0-ENSG00000107593

Genes (12): AKT3, AMIGO2, ARHGAP29, ARHGEF40, ATXN3, BRD3, C17orf107, CHST14, CITED2, CXXC5, DSEL, EHBP1L1
Column: mmc2.docx-1-AHDC1; mmc2.docx-1-ENSG00000126705

Genes (12): HSPG2, KLF7, LAMC1, LMOD1, LTBP3, NAALADL2, NEGR1, PDCD4, PPL, PPP1R13L, PRDM11, PRELP
Column: mmc2.docx-1-FHL1; mmc2.docx-1-ENSG00000022267

Genes (12): RIPOR2, ROCK1, RXRB, SAMD12, SLC9A7, SNX9, SSBP3, SUN1, SYNJ2, TAGLN, ZBTB14, ZMIZ1
Column: mmc2.docx-1-PRKG1; mmc2.docx-1-ENSG00000185532

Genes (12): ABCC2, APOA1, APOB, APOC3, ASGR2, CP, FGA, FGB, FGG, FGL1, HP, SERPINA1
Column: mmc2.docx-6-Target_gene

Paper: PMC10993186
